Paper: PMC4520745
Source: Rummagene, which extracts columns of genes from supplementary tables. Genes are given as human symbols even where the study used another organism, and not in the table's order.

Column: nihms689528.pdf-1-Nearset_Gene
Genes (9): ZMIZ1 HACE1 BACH2 GLIS3 STAT4 CDKAL1 PER3 TG NAB1
